Paper: PMC6220650
Source: Rummagene, which extracts columns of genes from supplementary tables. Genes are given as human symbols even where the study used another organism, and not in the table's order.

Column: Table_4.xlsx-1750_PROTEINS-Unnamed_1
Caption: RBCs to the signal triggered by GVHSV-expressing RBCs. Proteomic profiling identified 1,750 proteins (Table **S4**)  Click here for additional data file
Genes (1735): SUPT16H, TXNL1, RNF166, GATD3, CPSF6, USO1, CAMK2A, GPX2, PCYT1A, APOH, EIF4A3, LMNA, CNTN4, ST13, TMEM131, CEP44, H2AC18, SEC14L6, EXTL2, HSPA2, TGM2, CHPF, PITRM1, RPS3A, ZNF436, MAF1, HSDL2, PSMD8, CTSD, SMUG1, RBM42, CORO1C, GANAB, KLHL40, LGALS9, P4HB, PTGES2, ADGRA2, RPLP2, AIFM2, BPTF, EPHX1, ZEB2, TTLL7, PSMB1, H4C12, KIAA0232, DBNL, SRSF4, VCAN, EIF4G1, NSFL1C, TRIM35, KHDRBS1, KCNK10, DLG5, ATP8B2, CFAP46, PCOLCE, ALDH6A1, PSMC1, RAD23A, RBP4, BTF3, CNDP2, RNF213, RPL31, EFTUD2, EFEMP2, SLC25A11, LSM3, KCTD3, RAB5A, ARPC5, SP100, CCT5, TARS1, ELL, GNPDA1, ATRX, EIF4H, U2AF1, FASTKD3, ANGPTL5, EXOSC4, RPL30, COL6A1, PDE6C, HIVEP3, RPS2, ALAD, BRAT1, ACADM, PSMD12, HPD, CARS1, SFPQ, HEMGN, PRSS1, RPL8, XPO5, SLX4, RAB1A, E2F6, STK38, HADHB, MICALL1, ATG4C, APLP1, DDX49, PRF1, PGK1, PSMA7, CFAP210, CAND1, GLRX, RAB29, FLRT3, PLEKHG4, DACT1, NUTF2, DPH7, MBD5, SLC1A4, YIF1B, NIF3L1, PIWIL1, PRPF39, NAP1L1, TNC, MYT1, C4A, BAZ2B, RAB11A, DCD, PSME3, LDHA, MAPT, EIF3I, PFDN6, GSPT1, EIF4A2, PPOX, SELENBP1, CIAPIN1, TNNT2, EIF3B, CCDC18, RPL11, ORC2, PSME2, SF3B1, ZYG11B, LCMT1, TFRC, USP7, RRBP1, MYO7B, ARHGAP42, GUSB, FLAD1, SULF1, GSTM3, SFXN5, TAX1BP1, CDK12, FABP5, EPDR1, EFHD1, CENPS, POLE3, BMPR1B, RAB33B, NMI, HIC2, EPHX2, PCF11, ACSS2, RPS26, UAP1L1, BOC, GMPPB, GSTO1, TSPAN18, CCDC77, SLC61A1, FAM162A, RBM8A, ARRDC3, DNAJA2, SAMD9L, MCM10, YWHAH, LAMB3, HCFC1, PRDM9, PREP, TUBB6, DPP3, ZNF347, PDCD5, INPP5J, VRK1, HSPA1A, CLTA, DYNLL2, TBCC, PPP1R7, SCRN3, RRAD, C18orf63, RAP1B, PRDX3, TTN, TASOR, ABCE1, FRRS1, LONRF1, HUNK, MTPN, ZNF326, CTSZ, VPS26B, ACAA1, TSPO, RPRD2, ILF3, PRXL2A, ADH1C, AARS1, SUMO3, PPID, LAMP1, CS, SMG1, MRPS27, DDX41, SPECC1L, VPS26A, DTX3L, A2M, IMPACT, TMEM256, MTHFD1, PLAAT4, ABHD8, RPS19, ATP6V1B2, UBA1, TTC3, PKD1L2, YWHAE, ACBD5, USP14, ACAT1, TMOD4, TTBK1, SERPINB6, CCNE1, GAA, RPL3, COL5A2, NUCLEOLIN, KMT2C, FKBP1B, KCNQ1, ACCS, ANXA5, BLVRB, AKAP9, DENND4A, PSMC5, TDRD7, EIF3C, TTLL11, YOD1, OMG, TRDN, MGST1, CMPK2, PTPRU, PSMD11, CAMK2G, CTH, GNA15, RPS10, SLC4A8, RIDA, CCT7, NUP43, TPM4, NAV1, TM7SF2, TALDO1, SRSF7, SOX9, PSMB4, PSMC6, MMS19, ORC1, HSPA4, DTYMK, LYG2, COL2A1, DDX1, TYMP, MAP1B, ANP32B, YWHAB, DPYSL5, NPEPL1, GLRX2, RPSA, LAMB2, CSPG5, LMNB2, UBAC2, DARS1, OLFML2B, CARD9, SHMT2, RIN2, VPS18, TJP1, PCBP2, MCM4, HSD3B7, REXO2, RPS5, BTG4, HINT1, LIG4, ETFA, VCP, VWA5B2, ATP6V1A, FLOT1, HRNR, USP5, WIPI1, STAT1, UACA, FUOM, TASL, ERH, GCLC, TRIM27, MYH11, RBM44, PPP2R1A, RPS6KA5, IDH1, IGF1R, VWA2, ALDH16A1, PAFAH1B3, EIF4B, SDHA, FGD6, SYBU, XPO7, TMSB4X, ATP6V1G2, CNOT4, SPTAN1, MND1, LOXHD1, FAM8A1, PSMA6, GFM1, LAPTM4B, USP16, AKR1B10, IPO8, ERP44, CREG1, CIAO1, PHF3, GMPPA, VTN, CHMP7, RPS8, LBR, LRRC49, ZSCAN22, MRI1, CXADR, RPL23, BLMH, MIF, VPS35, MYB, WARS1, ENTPD8, DMTN, NUMA1, ELOA, AUTS2, ASL, TCEA2, ZFYVE9, RPL13, NSF, LITAF, BCAT1, SNRPA1, YARS1, PLCB4, PFN2, TRMT112, SND1, QDPR, ABI3BP, LRRC15, MYO18A, CRTAM, NCBP3, AP2M1, GLO1, SLC12A5, GCAT, RPS18, PAM, TPD52, UROS, LYSET, SPTBN1, CRYL1, CGNL1, UBC, TMC7, CCNL1, MT-ATP6, RHOA, RANGRF, H3-3A, TCAP, NAALADL1, IKBKB, C1GALT1, HMGB1, TP53, RANBP1, CDKN2AIP, RPS21, COPB2, TMCO6, COPS4, SUMO2, NARS1, PSMB6, EVPL, RPIA, ZNF813, MCM5, ZNG1A, MDN1, CEP162, SULT2B1, TTC9B, QKI, CBS, RELL2, VDAC2, FTH1, MARCHF7, COPE, RBMX, PLAA, ITIH2, D2HGDH, NOSTRIN, ODF2, TTLL8, RAB11B, MYG1, KIF20B, RBM15, LTF, LYPLA2, VDAC1, BAX, PRPF8, SMC5, GMFB, KIF20A, MAGI1, ATAD5, TYW1, DBR1, MN1, PARP4, GAS2L1, HNRNPU, RAB7A, RPL14, CCDC57, ANKHD1, TRAPPC8, PSMD13, ANKS1B, PDXK, ACTA1, PCNP, RBM4B, H2BC21, GBP1, RDX, ACIN1, FAM217B, GOLGB1, NPPA, SAMHD1, KLHL12, ATP5F1D, RBM45, RAB8A, RACK1, RB1, CCDC61, DPP10, HADH, TUBB8, PTK2B, FLOT2, CREB3L3, CELF2, TUB, NME2, HIBADH, MYH9, CZIB, STX12, RPS15A, ITGB2, HSPA9, CAT, ATP5MG, CCDC50, GABRA4, HSPA8, TPM2, KATNBL1, IREB2, MFSD2A, THADA, PSMC4, CHRNA3, PDE6D, PPM1D, SARNP, VEGFC, NCOA5, GZF1, ARPC3, PA2G4, PML, NAA80, BIRC2, VCPIP1, XPO1, SPEF2, IPO5, EPHA8, MACROH2A2, RPL26, ATP5F1A, CCDC112, RPS25, GOT1, PDAP1, MARVELD2, DNASE1L3, HSPD1, AQP1, GSG1, DDX3X, RAB5C, PTPN23, ASNS, GPC1, CASP6, EML2, FADD, IMPDH1, GGT7, HUWE1, ITCH, DERA, GALNT7, HSP90AA1, PGAM1, SYT6, PSMC3, THEMIS2, ACTA2, ARHGAP11A, PEPD, TRPM1, ENO1, PRLR, ETV6, UBA3, CPOX, SULT1A1, SPTBN4, STIP1, PIP, RAD54L, RIGI, TPI1, CPVL, GSTA4, EPX, PARK7, NDUFAF7, SLC4A2, NUP54, F13A1, U2AF2, COPG1, LRFN5, HYPK, POLR3A, DENND11, OR52K1, WDR17, COPA, SYNCRIP, TYK2, ZAR1L, CSTB, AHCY, NAPB, ATXN3, UBXN1, RRAS2, CHMP5, PRICKLE1, TKTL2, ACTN1, PTGR1, DNAH5, SEMA3F, CFL2, CEP120, PDS5B, BLVRA, SERPINB1, AMDHD2, HNRNPUL1, PDIA3, EIF2S3, CCN2, H3C13, FAM107B, GRK5, GALNT13, PRDX6, CYCS, FUCA1, SLC25A3, ACAA2, COX6C, ALYREF, NDRG2, SLC25A1, PTGES3, MEPCE, PCM1, CEP250, BCCIP, FYB1, COL7A1, RPS13, SUGT1, CASP1, DDAH1, ADAR, CTSA, SORCS1, TDRD5, ADD2, NIN, CCDC30, EZR, MBLAC1, NOA1, LGALS1, LRRC9, IFT38, SH3GLB2, SMC6, ATP1A3, RPS6, PSMA1, LARS2, REX1BD, GNPTAB, SNRPF, REST, MYO18B, CAPNS1, FKBP1A, STX6, IRGC, IKBKE, NACA, PCDH8, HSP90B1, TMED7, RPS19BP1, PRKG1, EEF1D, DDI2, PFDN4, RARS1, FAS, FBLN1, NXPH2, CAST, SLTM, ANP32E, GRAMD1B, PSMD7, CBX5, RPS4X, TF, MTUS2, ACO1, TUBB3, DDX5, PARP1, PLCB1, LSM1, MIS18BP1, SOWAHA, JADE1, MTCL1, USH2A, COL6A2, DOK7, CCT4, JUP, PHYKPL, ARL14, DPP9, PBRM1, ELOVL5, ACSF2, ANXA4, PSMD10, PDCD6, PTCD3, XPNPEP1, SNU13, CANX, RAB28, NLRP1, SAMD3, ESCO2, EPB41, AMH, GLRX5, MAN2C1, AIFM3, APRT, PHB2, YWHAZ, APOA4, SERPINC1, MARF1, RPL5, DNAAF5, PHRF1, LACTB2, SH3BGRL3, BANF1, USP28, TUBB, GLUD1, ASAP1, PYCARD, AHNAK, BLNK, FRMPD1, RHOBTB2, RAD18, GPS1, PGD, CNTN1, CAB39, SHROOM2, ARHGEF12, UBE2V1, INPP5A, HSPA1L, HP1BP3, SOX14, GRHPR, GUCY1A1, ATF1, SPTBN5, VAC14, ADGRL3, ZNF804A, AP1B1, GGT1, RPL17, AKT2, WBP4, PPP1R15B, UBB, GPX4, PSMB2, SPATA20, EIF3G, SIRAL1, PSAT1, NUBP2, HNRNPA0, NAGA, TRIM62, NKRF, NUP93, RGS2, LPAR4, GLOD4, ME2, RAN, GDI2, ZIC1, ANP32A, DDX21, RPL24, PRKAR2A, ITPRIPL1, TECTA, RTTN, MLH3, LENG1, ATP5PO, FECH, GGT5, PPP1CA, TRIM21, TRIM60, MAP2K2, GPX1, KIF19, RPS29, ADNP, DNAAF11, NINL, CRYM, DIP2B, OFD1, CYP3A7, DDT, SENP7, SRSF2, URGCP, FARSA, MYD88, CAP1, H1-3, HNRNPM, H2AX, RPS12, RUNX3, DYNLRB1, TUBA1A, GALNT6, ITGA6, ATP5F1B, ACTR3, POR, H1-10, PGM1, DHX8, MACF1, SLC22A23, MTTP, GSTK1, ACOT1, NEDD4, ZNF91, GGA3, SRMS, SNRPE, PZP, EEF2, ARL6IP5, ARAP1, ZNF90, PAICS, AGO2, NR1D2, PRPSAP1, TRIM5, BUD13, AK1, SH3BP2, DDX39A, ADRM1, GIMAP7, RAG1, TOP1, ADAMTS13, PAQR9, PLAC8, CYB5R3, CDKL2, ABRACL, GCLM, AADAT, EVC2, EIF2B2, SRSF5, G6PD, TCN2, RNMT, NAE1, PRDX1, HNRNPA1, ARL8B, PSMD6, DAP, DDX17, OLA1, MTBP, STAB2, FBXL22, SYTL2, DIDO1, ACTB, TICRR, GET3, RBKS, NOD1, TIMM44, EIF3A, MANEAL, DSP, RPA1, PGM2, TDRD6, DPP7, CLDN4, GPI, CYP19A1, SPAG1, PSMA3, PRKCSH, SNRPD3, ADK, AMY2A, GPT2, CNGB1, BTNL2, CLIC2, EIF3K, CA2, CEP126, ACTN4, VWA5A, SLC5A3, F5, MKRN1, BPNT1, PLPPR5, UBE2N, ERAP2, FLT1, TJP3, TIAM1, CRYZ, SCARB1, C9, PSMD2, PSMA4, ACTR1B, RFESD, MACROH2A1, ARF4, ACADL, NLRP14, POLR2H, LSM7, ERAP1, MALT1, UPP1, DEK, SUB1, MRPL10, HDDC2, PRDM8, KDM2A, HNRNPL, ZFHX4, TPM3, ARHGEF2, LARP7, ACAD8, TXNRD2, RUVBL2, IMMT, STX7, MACROD1, LGALS3BP, BRCA2, PPP1R10, ERP29, RPL9, MAT2A, TUFM, EIF2S1, SLC67A2, NARF, RBM5, COG1, PUF60, ADGRE3, GAPDHS, FAHD2A, INPP5D, SERPINA10, NAPA, PYCR2, MAN2B1, SNX5, TNRC18, LARP1, NIT2, ENDOU, SFTPD, KNL1, OTOGL, SEC13, TRIM16, CEP20, CNPY2, BEGAIN, NPEPPS, CRACDL, SNAP47, MYDGF, NUP62, NCOA6, LUM, UMPS, UCHL3, SERPINB12, TSPAN3, MAPK4, SIK3, ALDH7A1, API5, SUMO1, ATG3, CUTA, LAMP2, SPIRE1, PRPS1, ARHGDIA, RPS23, PRKACB, UROD, PCNA, NNT, SRSF1, MATN1, PTBP2, LDHB, COTL1, HNRNPAB, TSC1, CACNA1A, DNPEP, AKR7A2, PSMD5, ODAD2, YWHAG, P4HA3, UNC13C, CFAP161, ANK1, GSR, PDCD6IP, PTMA, DDB1, PNKD, PSMA5, LAD1, FILIP1, NPVF, ITIH3, TLR5, INO80, NLRC3, HNRNPK, TRUB1, FAM13A, SNCG, CFAP157, OR2A25, RPS6KB1, THOP1, RPS9, GIMAP4, SERPINF1, VPS51, HEXD, PLCG1, NOS1AP, MYT1L, CLTC, RETSAT, TGFB3, CASP3, DNAH10, ADAM12, HIF3A, AHSG, NUDT5, RNF217, DBNDD1, GRWD1, ATP6V0A2, PPP2R2B, PBXIP1, CALM1, HMBS, H2BC13, SCAF1, SH2D4A, PSMB8, SAMD9, SERPINF2, RPL22, PSMD3, CASP8, L3HYPDH, ALDH2, TAOK3, PSMA8, EEF1B2, GCSH, DRC4, AP2A1, TSTD1, PURB, ADSS2, ELOB, NAMPT, HPRT1, SEPHS1, ALDH9A1, GALNT17, DQX1, CNP, PCNT, SRM, BCL2L2, METTL27, DNMT3B, PCYOX1, ZNF367, RPL35A, CCDC97, MCM6, SLC4A1, ARHGAP31, TTBK2, CDC42EP2, ASH1L, HSPA6, CHMP4B, DUSP26, ACE2, PABPC1, AMIGO1, ADGRG2, TAOK2, NCBP1, PPP1R2, RPL23A, RPA3, PRDX5, TTC38, KANK1, FBXW11, DPP6, COPB1, SOD1, RPS20, COL9A1, RAB40B, NECAP2, DNAI3, RPS24, PRSS16, MT-CO1, KLC1, EIF4G2, TPR, TNPO2, SRSF9, APIP, RPL6, GXYLT1, CYP1B1, NUP205, TXNDC17, CCT3, PHB1, CTBS, SYNE1, SYCN, BID, GAPDH, AFF4, PRIM2, TUBA1C, HNRNPH1, NT5C2, TAFA2, ABHD15, MYO10, EMILIN2, GUCY2F, SLC6A19, CARMIL3, RPL28, CIT, PAQR7, HIF1AN, TCP1, PNPLA2, KPNB1, ALDOA, H2AZ1, NR1H3, DAPK3, SRSF3, KIDINS220, TRPM2, ASPH, PNPLA8, NOS1, HSPA5, RGN, EIF2S2, PITHD1, TGFBR3, CYP3A4, C1QBP, VBP1, APOB, CCT8, VAPA, TNIK, MRPS30, STXBP4, ADAT3, OXSR1, ALG13, DNAH11, CARD11, ABCA1, MAT1A, NT5C3B, ME3, TRIM25, MAP3K4, MRC1, CC2D1B, NOTUM, HDGFL2, CD48, CD2AP, IRAG2, TRPM4, SYCP1, GSTA3, CCT6A, MAP4K4, DHFR, CCDC80, MAP9, APOA1, CREBRF, TRMT2A, RPS28, HMCN1, DTL, IFI44L, AK2, HMGN5, PSMD14, PLPBP, PTER, SESN1, RPL18, PPL, ECHS1, FMNL2, PSMB5, BARD1, LSM4, NRAP, TUBA1B, USF1, RPL7, YKT6, RPS27, HSP90AB1, XRRA1, MYL6, RPLP1, CIRBP, GC, HDDC3, DDIAS, CHUK, NUP107, YBX1, COPS3, TUBA4A, SLC29A1, HYAL4, PKM, EIF3H, CACNA1H, SNRNP40, METTL25, HMGXB3, VPS29, EPB41L4A, ANXA11, MX1, ENGASE, CHD3, FABP3, RAD23B, H4C3, ENPP7, PIK3CG, SGCE, LRRC59, PTPRG, MYRFL, RPLP0, U2SURP, MYEF2, ENO4, CD109, MYBPC1, PIK3R1, AIFM1, PPP4C, EEF1G, EIF4A1, TSPAN9, CFAP251, CPLANE1, ITPRID2, DSG1, CALML5, HMCN2, PPP3CA, MYO7A, HIVEP1, SNCB, NEK11, TMEM43, PRKDC, MAP4, CLEC4E, YAP1, PDE4DIP, TBCA, PCLO, LHPP, ACTG1, SLC25A5, TXNRD3, APEH, FUCA2, PSME1, FBXO33, RIMS1, HSD17B10, PRPS2, RBBP4, ABCG8, IL6ST, SH3BGRL, EIF3D, FNTB, DNAH8, PCDHGA8, PKHD1L1, SOX2, CSN1S1, S100A11, USH1G, RTN4, LMNB1, SPTB, KLHL33, FRK, CSE1L, PSMB9, NUDT3, SRSF6, ASAP2, MTAP, HADHA, KIF1A, PALMD, TEX26, EHD2, H2BC11, TPT1, NEUROD6, SQSTM1, PLXNB2, ATRIP, TGFBRAP1, SLC25A37, KDM6B, TEX13A, AKAP12, ARPC4, C3, MATR3, AKR1A1, SSBP1, HEXB, HDAC5, SERPINA7, ALDH1L2, OTUD1, KPNA4, CD22, GIMAP8, USP34, MCM7, PTPN13, UCHL5, CPNE1, ALDH4A1, PIGK, EDRF1, RPL27, PIM3, HMGCL, PTPA, TRIM39, DLD, SVEP1, MYO3A, HACL1, PPP2CB, NUDT21, AMER2, MYO9B, POLQ, RUVBL1, COL12A1, PPP1CB, BSN, SCN8A, TPM1, CAMK2D, EHD1, BCOR, GDI1, KCNK6, UGGT1, MYO5B, PCMT1, SIPA1L3, EEF1A1, MPRIP, MAGOH, KANK4, ITIH4, MYO6, ARR3, ADH5, GNAI2, TRAK1, ANLN, NUDT12, ACTC1, ARHGEF7, FNTA, USP54, INO80B, FKBP4, FSTL4, RBM12, ATP5PD, SAFB2, HLTF, CAPN1, RPS27A, PPIF, TRIP4, CAPZB, TSN, TGM6, PSMD1, ITPRIPL2, RFXAP, CDV3, P2RX5, KARS1, P2RX3, DRC11, AKAP7, GLRX3, F2, ILF2, ANK3, RPS11, MDH2, H3C14, HOOK2, MYH7, OBSCN, DDB2, RHAG, SIPA1L1, MYH1, ACADS, CHST11, KLHL36, BCL7A, SAE1, H4C1, PPIC, ATP5PB, ANKRD33, WDR82, MYH10, CORO1B, TBXT, HNRNPC, TKT, RAB1B, MAMDC2, XIRP2, RXRA, TXN, PPIA, FSTL5, TUBB4B, RPL35, CCDC136, NAGK, POPDC3, PIF1, POLR2M, CHN2, PPP1CC, HDGF, IARS2, ZNF536, SNRPD2, SOD2, KL, RTN4R, FGD4, MSN, FUBP3, RSL1D1, SPTBN2, EIF3L, DLGAP5, GALM, CPNE3, RINT1, VTI1A, CLIC1, NAT10, MDH1, EIF3F, CLIC4, SEPSECS, STMN1, MGST3, RPL7A, TARS3, TRIB3, SHH, ESYT2, SLC16A13, GLI2, BOLA2, PPWD1, EIF3E, ATP6V1E1, GRIK4, TWF1, CHSY1, FTCDNL1, EIF5, EPN1, PTGR2, PPA1, LRBA, DCXR, CUL2, FARSB, GOLGA5, CCT2, SLC6A11, KHSRP, SBSN, TMEM132D, RBP3, SF3B3, WASF3, SET, SLC35F5, TUBA3C, GSTM4, CFAP263, CHIA, MSH6, PLEC, SIPA1L2, SNRNP200, TUSC3, PLAUR, PLEKHA5, DNAI7, ATP6V1H, HARBI1, RPL10A, TBCEL, ZSWIM5, ADSL, RTL1, PARP14, NEK10, ABCA4, MMP8, AGA, NUCKS1, ART4, TUBB2A, CMTM7, CLIP1, RPL34, PRDX4, CBX3, TRIOBP, SHMT1, COX4I1, ASTL, GPSM3, DNAH1, COL17A1, GDF9, PSMB7, CENPT, LAP3, RPS7, HIVEP2, VRK2, DDX19B, SLCO3A1, ZNF800, PIP4K2C, NID2, GMPR2, WDR81, B4GALT5, ADGRF5, FBP1, LAMC2, TMEM14C, CPPED1, PGLS, RPL12, GMFG, WDHD1, SMC3, OSBPL1A, MAP2K6, HMGB2, ARF1, LARS1, PSMA2, MRPL24, KCTD15, TXNDC12, USP42, PSMB3, CDK5RAP1, CDKN1C, SLC35A5, ETF1, RPS3, NAA10, GNPDA2, MED18, CCNL2, RAP1GAP2, LSM5, PSMC2, IFT54, POMGNT2, ANK2, ALG11, PLD3, GALNT5, TARDBP, LGALS2, UBE2L3, IFI35, RNPC3, PRPF31, CSN2, SQOR, SKI, NXF1, PPRC1, TRAP1, EIF5A, DDOST

Column: Table_4.xlsx-321_PROTEINS_FDR_0_05-Symbol
Caption: RBCs to the signal triggered by GVHSV-expressing RBCs. Proteomic profiling identified 1,750 proteins (Table **S4**)  Click here for additional data file
Genes (317): AMER2, INO80B, COX4I1, SYNCRIP, RPS11, ZIC1, CFAP210, GANAB, MACROD1, DPP9, GLO1, PLAA, ALDH16A1, FTH1, ETF1, CUTA, UACA, TRIM16, CYP3A7, MBLAC1, PCM1, KANK1, MYD88, RNF213, MRPS30, WIPI1, BANF1, GPSM3, ATP6V1A, PRDX6, PRDX4, ABRACL, ANLN, GPI, MYH11, EIF4A2, ARL8B, OFD1, MAN2C1, ASAP2, HSPA8, SLC4A8, OXSR1, NSF, ARF1, IMPACT, ATAD5, FLT1, EEF2, P2RX3, ANKHD1, PPP4C, SH3BGRL, MCM7, EPN1, DDX21, EIF3E, TUB, F13A1, FBLN1, HDDC3, C1QBP, HIC2, BCAT1, POPDC3, SRSF1, NUTF2, SF3B3, MTAP, GMFG, MYL6, SLC6A19, RNF166, PSMB3, TTLL11, TOP1, TP53, AGO2, SRSF5, PTPN13, MARVELD2, ATP5PB, NCOA5, CEP162, NIT2, GNAI2, DDX39A, CCNE1, SELENBP1, CARD11, HADH, ERAP1, HEMGN, SLC35A5, NEK11, FMNL2, ACBD5, ACSF2, UBE2N, RBMX, PPID, MAP1B, NUP107, ARF4, TTBK1, EIF3I, AHSG, MAF1, PTMA, BOLA2, CYP19A1, CCDC61, MGST3, RPS8, PDAP1, U2AF1, RRAS2, DSP, UCHL3, TWF1, CTSZ, EPDR1, ENO4, A2M, PKM, SERPINB12, COPS4, SND1, OTOGL, GDF9, EPX, PIF1, SCRN3, MYO18A, NAE1, RB1, PSMA8, VPS35, TSPO, DOK7, SCARB1, CS, EIF4G2, SORCS1, MYO5B, RBKS, HINT1, SOX9, PSMB2, USP5, ACTB, IPO8, CAT, FBP1, ALAD, G6PD, RHAG, LYPLA2, PDS5B, PSME1, ASTL, RPS23, CORO1B, PGM2, PURB, PCBP2, GSTM3, DMTN, GRWD1, TBXT, SNRPD3, ADAMTS13, RBBP4, RIDA, DDOST, GSTO1, AKT2, WDR17, RPS19, MCM4, ITIH2, H1-10, SOD1, CA2, CNDP2, PLPPR5, CAST, YBX1, ADGRE3, PRDX3, PRPF8, NUDT21, ATP6V1E1, SET, INPP5D, VPS29, TMEM132D, KIF1A, COG1, UBB, TRPM2, SNRPF, ADSS2, GUCY1A1, MPRIP, FABP3, GIMAP4, CHMP4B, SNAP47, ASAP1, ATP5F1D, PIK3CG, H1-3, HMGB2, DPP3, ACADS, SESN1, SLC25A3, PSME3, CD22, LAMP2, SHH, DNAAF11, C9, PSMC5, TUBB, RDX, CHST11, ALG11, IRGC, MDH1, MAN2B1, CAPZB, ACOT1, CELF2, TXN, KIF19, TMOD4, GATD3, OMG, SLC25A5, SRSF6, ZEB2, VBP1, MYO6, NUMA1, ORC2, RPL22, CHMP5, RAB7A, KCNK6, TRAK1, GAPDH, AMY2A, CFAP251, BTF3, ZNF813, SERPINF2, KNL1, KHSRP, RUVBL1, WARS1, VDAC2, PSME2, ADGRF5, ADGRL3, SPTBN5, PA2G4, MAT1A, AKR1A1, SUMO2, TPR, NEK10, TNRC18, UPP1, SIPA1L1, ZFHX4, STAT1, ATP6V1B2, CEP126, TXNL1, SAFB2, SRSF9, P4HB, CHUK, SLC35F5, SRM, BAZ2B, FUBP3, FSTL5, NACA, EIF3B, RBM8A, RPL7, PTCD3, CRYZ, TNPO2, DPP6, DBNDD1, IMPDH1, SERPINB1, DYNLL2, NT5C3B, TSTD1, ACO1, SAMD9L, DDB2, PRKACB, NOSTRIN, FKBP1A, UBAC2, BLVRA, SNRNP40, FKBP1B, CEP44, COPA, CHRNA3

Column: Table_4.xlsx-199_PROT_FDR_0_001_-1_5Log2F1_5-Symbol
Caption: RBCs to the signal triggered by GVHSV-expressing RBCs. Proteomic profiling identified 1,750 proteins (Table **S4**)  Click here for additional data file
Genes (196): PIK3CG, SET, CTSZ, ALAD, ACTB, COPA, UBB, CAPZB, IMPDH1, SNRPF, SAFB2, PRDX6, TUB, EPN1, IMPACT, ACADS, GRWD1, SESN1, MAT1A, DOK7, TMOD4, SPTBN5, RHAG, AKT2, G6PD, SRSF6, YBX1, ORC2, NOSTRIN, RNF166, CEP44, TP53, ANLN, NEK10, GUCY1A1, SERPINB1, PTPN13, CUTA, TPR, RBBP4, U2AF1, PSMB2, MAF1, MCM4, PSMB3, TNPO2, GNAI2, DPP9, HDDC3, MYO5B, RPS11, GANAB, SRM, MYH11, CHMP4B, MRPS30, SCARB1, PDS5B, ZFHX4, SLC6A19, CAST, SLC25A5, HSPA8, DDOST, CCNE1, TRAK1, ASAP2, RBKS, FTH1, TWF1, TOP1, RPS23, GIMAP4, MAN2B1, MYL6, BAZ2B, NAE1, IRGC, C1QBP, MARVELD2, PKM, ARF4, DDB2, COG1, PTCD3, H1-10, USP5, NSF, WDR17, PSMA8, EIF3I, PRPF8, NUTF2, NUMA1, SERPINB12, TMEM132D, CFAP210, NACA, ARL8B, GLO1, RIDA, TSTD1, OTOGL, BLVRA, TTLL11, GPSM3, WARS1, CYP3A7, UBE2N, MPRIP, OFD1, KNL1, FMNL2, DPP3, VPS35, A2M, RDX, CEP162, IPO8, SLC25A3, EIF4G2, ATP5PB, TTBK1, SNAP47, PGM2, ENO4, UPP1, TBXT, EPX, SOD1, ZNF813, ASAP1, POPDC3, FBLN1, PRDX4, PCBP2, MCM7, KHSRP, HADH, ACOT1, PURB, ITIH2, CAT, MACROD1, ZEB2, NT5C3B, ALDH16A1, MBLAC1, DPP6, AMY2A, TXNL1, CHUK, BANF1, INPP5D, MYO18A, DSP, SHH, CNDP2, CYP19A1, H1-3, VDAC2, ALG11, RB1, CHMP5, MAN2C1, ADSS2, VBP1, WIPI1, SF3B3, CS, RPL22, SORCS1, KCNK6, RNF213, EPDR1, FSTL5, TXN, CELF2, PRDX3, TNRC18, VPS29, RPS19, TSPO, SERPINF2, UBAC2, AHSG, ANKHD1, PSMC5, PSME2, NUP107, MYO6, SLC4A8, LYPLA2, DBNDD1, FLT1, FABP3
